Paper: PMC7493657
Source: Rummagene, which extracts columns of genes from supplementary tables. Genes are given as human symbols even where the study used another organism, and not in the table's order.

Column: fonc-10-01428.nxml--GENE_ID
Caption: these 20 genes, 11 appeared upregulated and 9 downregulated during treatment with imatinib (see **Table 3**)  In the table are listed genes that were upregulated (in red) or downregulated (in green) in CML patients during treatment with imatinibCCL5CCR5CD28CD74CX3CR1CXCL16CXCR3HAVCR2IFNGNFATC2TLR3ARG1CEACAM1C3AR1COL17A1FUT4GSNNECTIN1RNASE2RNASE3
Genes (20): TLR3, GSN, HAVCR2, CCR5, ARG1, CX3CR1, CCL5, CD28, CD74, CXCL16, RNASE3, NFATC2, FUT4, IFNG, C3AR1, COL17A1, NECTIN1, CXCR3, CEACAM1, RNASE2
